Paper: PMC8032689
Source: Rummagene, which extracts columns of genes from supplementary tables. Genes are given as human symbols even where the study used another organism, and not in the table's order.

Column: 41467_2021_22041_MOESM3_ESM.xlsx-Fig_2A-Heatmap
Genes (99): TMSB15A, ZBTB8A, ERAP2, CRYBA1, ANKRD35, AGFG1, CRYGD, CUEDC1, HMCN1, SLC26A4, PDGFA, GLI3, B3GALT5, RAB33A, TFRC, CACNA2D2, GJA3, CASP2, CRYBA2, CEND1, CDO1, NCOR2, CLDN19, CA6, C2, FSD1L, SPINK6, SLC6A15, ICAM1, IMPG1, BRD1, PDLIM5, DDIT4L, CTSH, BCKDK, APLP1, DSC1, PALM2AKAP2, DDAH1, LTBP2, RO60, POLA2, MACO1, C1orf116, EGF, RHEX, LIX1, SCN9A, LIM2, SORCS3, PDE5A, PIEZO2, FAM153A, CHRNB3, ARHGAP42, GAS2L3, IL17D, GEM, CFI, LGSN, CRYBA4, ATXN1, MIER3, DEFB119, KLHL31, ELL2, MEGF10, CSMD1, SORBS1, NSD1, SLC9A9, CRIP1, CCNE2, BNC2, PRRX1, LGALS3, LY96, LMF1, RBM47, CRACD, CLYBL, PDLIM4, SGCE, OCEL1, EFEMP1, NICOL1, BFSP1, PLAAT5, CTXND1, GLT8D2, STXBP6, RBPMS, H2BC12, CD163L1, RGS8, SLCO4C1, NFATC4, CP, CRYBB1

Column: 41467_2021_22041_MOESM3_ESM.xlsx-Fig_2B-PCR; 41467_2021_22041_MOESM3_ESM.xlsx-Fig_2C-WB; 41467_2021_22041_MOESM3_ESM.xlsx-Fig_3D-WB; 41467_2021_22041_MOESM3_ESM.xlsx-Fig_7A-PCR; 41467_2021_22041_MOESM3_ESM.xlsx-Fig_7B-WB; and 3 more
Genes (5): CRYBA4, CRYGD, CRYBA2, CRYBA1, CRYBB1

Column: 41467_2021_22041_MOESM3_ESM.xlsx-Fig_5A-PCR
Genes (6): CRYBB1, CRYBA2, CRYBA4, MAF, CRYBA1, CRYGD

Column: 41467_2021_22041_MOESM3_ESM.xlsx-Sup_Fig_1A-PCR
Genes (9): CRYGS, CRYGC, CRYAA, CRYGA, CRYAB, CRYBB2, CRYBB3, CRYGB, CRYGN

Column: 41467_2021_22041_MOESM3_ESM.xlsx-Sup_Fig_1B-PRM
Genes (11): CRYGB, CRYAA, CRYBA4, CRYGS, CRYGD, CRYBB3, CRYGC, CRYBB1, CRYBA1, CRYBA2, CRYAB

Column: 41467_2021_22041_MOESM3_ESM.xlsx-Sup_Fig_3-Percentage_contribution_of_human_lens
Genes (14): CRYBA1, CRYAA, CRYBB1, CRYBB3, CRYGC, CRYGD, CRYBB2, CRYBA2, CRYGB, CRYBA4, CRYGN, CRYGS, CRYGA, CRYAB

Column: 41467_2021_22041_MOESM1_ESM.pdf-1-Gene
Caption: immunofluorescence staining (Fig. 2d), while no other crystallins were found significantly up-regulated (Supplementary Fig **1a**)  Supplementary Information
Genes (7): MAF, TGFB1, CRYBA2, CRYGD, CRYBA1, CRYBA4, CRYBB1
